Paper: PMC12856298
Gene lists read by software from the paper's tables and supplementary files (Rummagene). Names were converted to human gene symbols, whatever the organism studied; row order is not kept.

Column: fcvm-12-1736958.nxml-Table_1-Gene
Genes (11): ATP2A2, COL1A1, COL3A1, EDN1, GAPDH, MYH6, MYH7, NPPB, RPL4, RYR2, TNF
